Gene lists read by software from the paper's tables and supplementary files (Rummagene). Names were converted to human gene symbols, whatever the organism studied; row order is not kept.

Genes (13): DPYD, CYP2B6, CYP3A4, CYP2C19, CYP2A6, CYP3A5, CYP2C8, CYP2C9, CYP2D6, CYP4F2, SLCO1B1, CYP2A13, NUDT15
Column: 12864_2024_Article_9994.nxml-Table_2-Pharmacogene; 12864_2024_9994_MOESM4_ESM.xlsx-TableS4-Pharmacogene; 12864_2024_9994_MOESM5_ESM.xlsx-TableS5-Pharmacogene

Paper: PMC10811916
